Gene lists read by software from the paper's tables and supplementary files (Rummagene). Names were converted to human gene symbols, whatever the organism studied; row order is not kept.

Genes (256): RASAL1, POLQ, MAF, STK40, LEF1, CARD11, INSR, RINT1, PIM1, TYK2, EGFR, RAF1, COL6A3, PIK3CD, CUL3, IGF1, PIK3C3, H2AC11, REST, SDHAF2, EZH2, ATR, INPP4A, YES1, ARAF, DUSP22, CASP8, KDM6A, RAD21, HDAC7, ZC3H7B, EPAS1, CCND1, U2AF2, PRDM1, PML, KDM5C, IRF4, TMPRSS2, DKC1, IRAK1, TSHR, STAG2, EMSY, PHF6, NCSTN, PAK2, GNB1, PPM1D, UPF1, ERCC4, RAD51B, GATA3, FAT1, SMC1A, NOTCH3, ERCC1, FLT1, SSX1, NTRK1, CYP2C8, SYK, HDAC4, SMARCA2, CLTC, AR, TAF1, ETNK1, KIT, CD276, FANCI, AKT2, IRF8, GPS2, MAP2K4, MET, FHIT, LMO1, BCL3, ANKRD11, SETDB1, ETV4, MGA, CSF1R, ELP1, KIF1B, LZTR1, EIF1AX, ATF1, HSP90AA1, PMAIP1, CREB3L1, CDC73, CBL, PDCD1LG2, USP8, TEK, RUNX1, KMT2D, ABL1, KNSTRN, VGLL2, PRKDC, TFE3, IL10, RPTOR, WRN, STAT3, WAS, FGFR1, IKZF1, SPTA1, NTRK2, ARHGEF12, FLCN, DNMT3A, CBFA2T3, DTX1, DDX3X, CTNNA1, ALK, RET, LRP1B, USP9X, GNA11, TRAF2, NCOR2, FANCD2, FUS, DNM2, SUFU, FH, PLCG2, PIK3CA, SMAD2, EXT1, CACNA1D, EPHA2, CD58, CTNNB1, FBXW7, TSC2, CEBPA, MAX, BTK, NFATC2, IDH1, POLH, ZRSR2, PARP1, IKBKB, TCF12, MSI2, MAP2K2, CIITA, TOP2A, SLIT2, BUB1B, CDK6, FLT4, NSUN2, RAD51D, PRKCD, PRKN, ARHGAP26, TGFBR1, SRP54, FLT3, HMGA1, TP63, RAB35, TPM3, ERG, NSD2, JAK1, NF1, TRAF3, ATM, RB1, CD79A, PAX5, GALNT14, BCOR, IPMK, TNFAIP3, TCF7L2, RAC2, ALOX12B, PTP4A1, PIK3C2B, SETD2, IGF2, BRCA1, CUX1, RPS6KA4, ABL2, FANCE, ERBB4, KDR, FANCA, ERCC3, RECQL4, BLM, COP1, MAPK1, RPS20, PIK3C2G, ASPSCR1, RAD52, BRCA2, ACVRL1, JAK2, GALNT12, PPP2R1A, PDK1, H3C8, XPA, PLCG1, IKZF3, ASXL1, LCK, MST1, PDGFRB, SH2D1A, BCL10, CTCF, ROS1, DNMT1, DOT1L, SMYD3, KMT2C, WT1, HABP2, RNASEL, RTEL1, FEV, CD79B, FRS2, HDAC1, FANCL, ERCC6, TP53, MSH3, PDE4D, FGF14, SESN2, CAMTA1, MSH2, RASA1, ZFHX3, PAK5, CSMD3, CNTRL, MAML3, NCOA3, XPC
Column: pone.0356762.s005.xlsx-P17-Gene

Genes (334): TCF12, BTK, FANCL, SDHA, FLT1, LCK, EGFR, IGF1, AR, CCNQ, SLIT2, ERG, FAT3, HDAC7, POLD1, E2F3, CDK6, PTP4A1, PIK3R1, CIITA, NTRK3, MLLT3, USP6, IRAK1, RPS6KA4, MGA, NUTM1, RANBP2, SETD2, TERF2IP, GALNT14, PLCG2, PPP6C, TCF7L2, RPS20, APC, ARID2, ACVRL1, H2AC11, CD58, MAML3, PRF1, SBDS, TEK, NF2, TAF1, TLX3, FANCB, SUFU, FUBP1, XBP1, PDGFB, FUS, INSR, IDH2, FANCI, PTPN11, RASAL1, NF1, RASA2, PTCH2, IRS2, RXRA, BCL3, TSC2, ASPSCR1, FOXO4, NCOR1, SLX4, NCOR2, CEP57, IKBKB, BCL9, FGF10, ELF3, RAB35, PAX5, GATA6, CARD11, CEBPA, H1-3, FYN, CSF1R, PAK1, ZRSR2, GLI1, MSR1, PDGFRB, CHD2, ELP1, ANKRD11, PIK3R2, GRM3, KDM5A, ATM, TERT, DLST, KDM6A, LZTR1, RECQL, DIS3L2, AXIN2, BUB1, SDHC, MYCL, IRF8, CHD4, SH2D1A, XRCC3, PAK3, KMT2B, LYN, BCL6, SMARCA2, FGF14, RAD51B, RPS6KB2, PRKAR1A, POLE, PREX2, EP300, VHL, MC1R, TP63, PRKDC, MAPK3, CTLA4, SETBP1, RECQL4, FH, ROS1, WAS, COL6A3, ATP12A, MED12, AURKA, SMARCA4, RIPK1, RFWD3, MLH1, ARFRP1, MEN1, FHIT, PDGFRA, EWSR1, DNMT1, CUX1, RUNX1, GNA12, PIK3CG, PIM1, ABCB1, ERCC1, EIF1AX, FANCE, H3C8, PATZ1, EIF4E, TCL1A, PTPRT, EPHA7, PHF6, PTPRD, EGFL7, MAPK1, TFE3, PAX7, MET, RTEL1, DUSP4, MDM4, MAP2K2, FANCA, SET, NCOA2, ZC3H7B, NUP98, PRKCD, GID4, BAP1, NT5C2, DNMT3B, SOX17, MECOM, WRN, HMGA1, ALK, INPP4B, GATA3, ALOX12B, NOTCH3, AKT1, SSX1, BCR, NUP214, AURKB, RB1, ARID1A, NOTCH1, INPPL1, CDKN1A, H1-2, LMO2, UBR5, SS18, CNTRL, ATR, CTCF, CD22, STAT3, ERBB4, SESN1, ZFHX3, NTRK1, H2AC16, MYOD1, H2BC11, DNM2, IL10, PLCG1, NSD1, ARHGAP26, NUP93, CD44, STAG2, PPM1D, IGF2, SESN3, MTOR, IPMK, EED, BRCA2, CLTC, SRC, POLQ, GPS2, MALT1, PBRM1, FAT1, PRDM1, MSI2, AGO2, JAK1, KDM5C, HSP90AA1, ERBB3, LRP1B, KMT2C, TCF3, MAP2K4, MAP2, LEF1, MLLT10, STAT6, JUN, NPM1, BCOR, ERCC3, NUTM2A, RHOA, NUF2, IRF4, SETDB1, GALNT12, CHEK2, TRIM28, KDR, NOTCH2, QKI, AXIN1, KMT2A, NSD3, RASA1, GCM2, TRAF2, SMYD3, RPTOR, PRKCB, USP9X, CDK8, TP53, KIF1B, CCND1, FLT4, RAD50, MAP3K1, SDHB, TBX3, DOT1L, HAVCR2, ERCC2, CREB1, KIT, GATA4, TNFRSF17, CACNA1D, PTPRS, LMO1, IKZF3, MAGI2, ARID1B, FLCN, ERCC4, FANCD2, MSH6, FANCC, GNAS, DUSP22, TBL1XR1, AXL, STK11, SPTA1, DICER1, H3C12, XPA, ABRAXAS1, TINF2, IKBKE, DKC1, PMAIP1, CSMD3, CBL, MEF2B, CAMTA1, H2BC12, ERBB2, ABL2, MSI1, RAC2, COP1, NCOA3, SMC1A, EBF1, PIK3C2G
Column: pone.0356762.s005.xlsx-P18-Gene

Genes (287): AKT1, NSUN2, ATR, PIK3C2B, INSR, MAP3K14, TFE3, ALK, NOTCH2, SS18, BCL2L11, MDM4, MAP2K1, MAML3, EIF1AX, TSC2, MYCN, KMT2A, SMC3, PAX7, VGLL2, KLHL6, AURKB, PAX3, EBF1, XPA, GLI1, SPEN, CASP8, TRAF5, MECOM, RRAS2, TRIM28, CDC42, RB1, SMYD3, RPS6KA3, IKBKE, PRKDC, MDM2, WRAP53, SPRED1, MTAP, PLCG1, ETV5, STK11, WRN, ATP12A, ZFHX3, CHD2, STAT6, ARID5B, ARID2, PTCH2, PRKD1, PTCH1, FAS, FGFR2, EZH2, PAK5, CD276, USP8, JAGN1, PDGFB, NUF2, CSMD3, GNAS, FANCB, NTRK1, ATM, NFATC2, ETV4, NCOA2, ERCC3, ERBB4, FAT1, KDR, DTX1, SEC23B, SH2B3, PTPRT, ABL2, ERCC6, DNMT3B, MAX, VTCN1, RECQL4, GALNT14, POLE, CREBBP, GSK3B, CIITA, QKI, KDM6A, ARID1B, KNSTRN, CEP57, HDAC4, PTPRD, PIK3R1, DEK, PTP4A1, HDAC7, CREB3L1, RAD50, FLCN, FGF14, HDAC1, NF2, FLT4, ARHGEF12, DLST, FANCA, FANCD2, RPTOR, TGFBR1, PDGFRB, COL1A1, BRCA2, SMC1A, ASXL1, FBXO11, AGO2, SPTA1, IRS1, FGFR3, EXT1, RAF1, KIF1B, ERG, JAK1, PDK1, PDGFRA, SDHAF2, FGF19, ALOX12B, VHL, PPARG, RAD51, AKT2, FAT3, POLQ, EXT2, DDB2, ZRSR2, TRAF3, HABP2, GPS2, MED12, GDNF, PGR, GATA4, NEGR1, BTK, CSF1R, TEK, CYSLTR2, MET, BCL2L2, KDM5C, RPS6KB2, SMARCA2, PLCG2, STAT4, MGA, PMAIP1, CUX1, FGF4, CNTRL, NOTCH1, EPHA2, ABL1, XPO1, RAD51B, KLF4, FOXO1, GFI1, TLX3, SRC, RELA, LATS2, ARAF, GATA3, TERT, RXRA, PLK2, AR, CD44, NSD1, TCF12, SETD2, FHIT, AXL, DNAJB1, KMT2C, FOXL2, BCOR, PIK3CD, SOS1, PAK2, DNM2, POLD1, MCL1, ERF, ATRX, SMO, NUP98, KEAP1, JAK2, SRP54, LRP1B, CTNNA1, ACVRL1, CLTCL1, RHBDF2, ACVR1B, SET, TGFBR2, DUSP22, FANCE, ERCC2, TCF7L2, ATP4A, POLH, ERCC1, KRAS, FANCM, PTPN11, WAS, MLH1, MST1, RAD21, MYD88, RICTOR, ABCB1, NUP214, ATRIP, MAP3K1, POT1, CLTC, MYC, EPHB1, SSX1, FLT1, SDHA, GNAQ, USP9X, IPMK, CTNNB1, SDHB, CARD11, ESR1, KMT2B, ACD, KDM5A, DNMT3A, FH, RUNX1, CDK8, TOP1, DDR2, INPP4B, BCL3, ARHGAP26, BCL2, IRAK1, MLLT3, TYR, MC1R, ROS1, HNF1A, TINF2, DICER1, NUTM2A, CIC, COP1, SLIT2, FANCC, TAF1, PDE4D, CD22, SUFU, DKC1, RINT1, GPC3, ETV1, NCOR2
Column: pone.0356762.s005.xlsx-P19-Gene

Genes (292): FLT4, ANKRD11, TFE3, MGA, USP6, PIK3C2B, PMS2, PIK3CA, ESR1, NSD1, KMT2B, NKX3-1, EFL1, MEF2B, COP1, NTRK3, TLX1, AXIN2, FUBP1, FANCM, MUTYH, NUF2, LRP1B, INSR, ASPSCR1, CHD2, MYOD1, HDAC7, GPR161, PTPRS, SPEN, AXIN1, RXRA, FANCD2, ARHGAP26, ERCC6, BRCA1, MSH6, PHF6, NCOR1, CLTC, CSMD3, SHQ1, EPHA7, SESN3, FGF14, CASP8, PTPRD, IRF4, PAX5, IGF1, H1-3, TAF1, COL1A1, ARID1A, NF1, SMARCA4, STAT3, MAX, KDM5A, KEAP1, LCK, SPTA1, PTP4A1, INPP4B, MITF, CAMTA1, PDCD1LG2, RIPK1, CHD4, MLLT10, BCL2L2, POLE, PLCG1, RNASEL, ERCC2, HSP90AA1, POLD1, FAT3, CHEK2, RHBDF2, ELL, JARID2, SLIT2, ARAF, ERBB4, SOS1, CDC73, PRF1, ARHGEF12, FEV, TRIP13, SUZ12, PAK5, FAT1, IKBKB, KIF1B, RAD21, NBN, DUSP22, CXCR4, KMT2C, GCM2, NF2, HAX1, WWTR1, CARD11, PDGFB, EPHA2, FLT1, MED12, GALNT14, RAD51B, CREB3L2, MBD4, BRD4, BCL2, RECQL, MAP3K14, MET, CD44, IL10, DIS3, CD276, SMYD3, ABRAXAS1, BARD1, MAGI2, CREBBP, CACNA1D, EBF1, SUFU, ALOX12B, SRC, PATZ1, TINF2, TSC2, RECQL4, RASA1, FUS, FLT3, CEBPA, DDX41, PMS1, ACVRL1, USP9X, ETV6, ABCB1, RET, ZC3H7B, HGF, BMPR1A, MDM4, TOP2A, DNAJB1, ELP1, SDHA, RFWD3, RAC1, GATA4, RPS6KB2, WAS, IDH1, KRAS, PREX2, AFF4, STAT6, BCR, KDM5C, STAT5B, NOTCH3, TP63, ZFHX3, EIF1AX, MSH3, PLCG2, EWSR1, ATRIP, PTPN2, FGFR2, USP8, RTEL1, STAG2, TEK, BUB1, FGFR4, ZRSR2, PDE4D, NTRK1, EGFL7, UBR5, AGO2, CYLD, SOS2, HDAC4, ATF1, BTK, FH, ACVR1, RPTOR, PRKCI, PIK3C3, PTPRT, MRE11, ROS1, BIRC3, WRAP53, SSX1, AKT1, FGFR3, ARID5B, TET2, ATIC, POLH, CTCF, TMPRSS2, TRAF7, TNFAIP3, MSI1, EPAS1, ANKRD26, CBL, FANCB, SMC1A, PRKDC, PIK3CG, PGR, H2BC12, CUX1, PIK3R1, SETDB1, IKBKE, GNB1, NOTCH2, AR, DOT1L, NKX2-1, DNM2, TCF7L2, GATA6, ERBB3, PIK3C2G, NCOR2, CDK12, GPS2, ATR, DROSHA, FANCI, COL6A3, RB1, ID3, FANCA, PDGFRB, NUTM2A, H2AC16, BRCA2, KMT2D, SMAD3, PRKCB, POT1, STK40, IGF2, IRS1, IRAK1, ABL2, TP53, XPC, CTNNB1, KAT6A, ABL1, PSMB6, NUP214, CCND1, NOTCH1, ATRX, DNMT1, GNA11, ZNF217, MST1, DEK, PIK3CD, EPHA5, AURKB, EPHB1, DKC1, ERCC5, AKT2, FLCN, BCOR, MAML3, MTOR, RASAL1
Column: pone.0356762.s005.xlsx-P20-Gene

Genes (280): MSR1, PML, CHD2, USP6, DEK, IGF1R, RAD51, ZRSR2, PAX7, MAPK1, PRKDC, ZFHX3, CUX1, MTAP, PLCG2, EPAS1, TBX3, TET1, PRDM1, TSC2, RET, AGO2, NCOR2, ETV6, STAT3, PTPRT, DROSHA, PDGFB, FH, CBL, CCND1, FAT1, FANCA, HDAC4, PIK3C3, EZH2, ARID1A, ARHGEF12, HABP2, BCORL1, CALR, GNA11, SPTA1, CDK12, CSF1R, FLT3, ACVRL1, COP1, MAPK3, RTEL1, TERT, MAP2K4, CACNA1D, BUB1B, CREBBP, MALT1, INSR, NFKB2, IDH1, BTK, CARD11, MAP3K13, KIT, FGF23, PAK5, TP53, BAP1, CCND2, CITED2, DNAJC21, CSMD3, MDM4, PTCH2, PRKACA, SUZ12, EIF4E, NT5C2, CHEK2, IRS1, UBE2T, BCOR, SMARCA4, ATP12A, VGLL2, HLA-A, FGFR3, RASA1, MLH3, MCL1, ZC3H7B, BRCA1, DICER1, RXRA, PHF6, NUTM2A, MAGI2, ETV1, PIK3CA, ARID1B, IKBKE, RAB35, STAG2, PIK3CG, VHL, ARID5B, H2BC11, CIITA, CASP8, KMT2A, NTRK2, POLQ, SET, SLX4, NTRK1, CDK6, FLT4, TNFAIP3, PTPRD, BIRC3, BARD1, CASR, ATR, SSX1, SOS2, PREX2, ABRAXAS1, FGF14, DDX3X, SPEN, PATZ1, RHBDF2, RFWD3, GRIN2A, STAT6, UBR5, GEN1, CDK8, SPOP, RUNX1, GLI1, HDAC7, TFE3, GNAS, NFKBIA, RPS6KB2, NBN, FBXO11, TET2, PRCC, EP300, POU6F2, ELF4, ROS1, FLT1, TRAF5, SLIT2, IGF2, TAF1, LZTR1, SMARCA2, SNCAIP, TCF12, FGFR1, H3C13, CDH1, SRP72, SDHA, KDM6A, SMC1A, JUN, NCOR1, ATM, LEF1, BRD4, INPP4B, FANCC, HGF, ABCB1, BCL6, GATA6, MLLT3, EWSR1, TPM3, CENPA, PHOX2B, INPPL1, KMT2C, ERCC4, WAS, MTOR, DIS3L2, TRIP13, FANCB, GRM3, NTRK3, HEY1, KDM5A, USP9X, MSH2, RABL3, LMO1, SAMD9, DUSP22, CAMTA1, PIK3R2, MPL, CD44, CCNB3, RHEB, TRAF2, ACD, CLTC, SF3B1, PSMB6, PTPRS, MET, NFIB, NF1, KMT2D, ARHGAP26, ARID2, NOTCH1, PTP4A1, ASPSCR1, DKC1, MN1, RANBP2, ERCC2, AR, SDHB, ANKRD11, PDE4D, RAC2, KIF1B, MST1, GNA12, TOP2A, RAF1, VEGFA, PRKAR1A, BCL3, FANCD2, PDCD1LG2, TSC1, BRCA2, ALOX12B, KDM5C, IRF2, SPRED1, H3C8, PDGFRB, JARID2, CLTCL1, DLST, BCL7A, FLI1, U2AF2, CHEK1, IRAK1, WT1, PAK1, AXL, GNAQ, MRE11, POLE, CSDE1, ERBB2, EED, AKT1, NUP214, JAK2, COL1A1, LRP1B, PTCH1, MYD88, TRAF3, MAX, PBRM1, RAD51B, NOTCH3
Column: pone.0356762.s005.xlsx-P21-Gene

Genes (281): NOTCH1, WRN, PREX2, USP8, ERCC5, TET1, PRKCI, XIAP, PTPRS, COL1A1, FANCL, RTEL1, AXIN1, NUP214, EP300, FLT1, MLLT10, AR, RAD51B, H3C11, TCL1A, CCNQ, KDM5C, PDE4D, TFE3, FANCM, TGFBR1, SYK, FBXO11, BCL7A, NCSTN, TAF1, KLF4, EFL1, ARID5B, MSR1, NF2, MAP3K13, MET, TPM4, GATA3, PRKD1, COL6A3, ATP4A, HAVCR2, CHD2, LRP1B, ERF, PAX7, ABCB1, GNA11, CDC73, TCF3, PRKCD, POU6F2, MDM4, PAK5, STAT3, SETD2, RECQL, SDHC, IGF2, KDR, ASPSCR1, HNF1A, HDAC1, SS18, NHP2, GNB1, JAK3, ALOX12B, CHEK1, BCL2L2, CTNNA1, BCOR, MLLT1, IRF8, GDNF, PALB2, WAS, GPS2, PIM1, EXO1, PTPRT, FGF14, MTOR, FBXW7, SMARCA4, POLH, COP1, AURKB, IKBKE, MYB, SMAD2, GPR161, ABL2, CD276, ELOC, GATA1, CSF1R, NT5C2, TRAF2, TEK, STK11, SESN2, CD70, AURKA, SMARCA2, IRF4, BRCA2, NTRK1, DIS3, MLLT3, SDHD, CXCR4, MAP2, POLQ, DKC1, IDH2, NCOA3, SPTA1, AGO2, TSC2, GEN1, RABL3, TP53, TEC, PHF6, NOTCH2, RB1, BRAF, RAD50, FLI1, MBD4, ARID1B, KMT2D, SMC1A, KMT2C, KDM6A, NSD1, KMT5A, CUX1, TLX1, MECOM, TSC1, GALNT12, RXRA, RET, PDGFRB, RECQL4, RASAL1, SPEN, ATM, KIT, HLA-B, MLH1, IRS1, MAP3K14, DNAJC21, PARP1, HDAC4, RPTOR, BTK, ZFHX3, FGFR1, MAP2K2, VEGFA, RPS6KA3, ARAF, CDK6, PIK3CD, FH, GRIN2A, PAX3, ELP1, CBL, FUBP1, STAG2, CSF1, RAD51, ATR, TRAF7, JAK2, PDPK1, BCL3, FANCA, CSF3R, CARD11, PTP4A1, PIK3C3, MSH3, NAB2, ERCC1, HDAC7, NEGR1, NUP93, FANCD2, ITK, IRAK1, ERG, PDGFRA, NTRK3, INPPL1, IKBKB, PIK3C2B, TP53BP1, ERCC2, EGLN1, CSDE1, GCM2, ZRSR2, EWSR1, ROS1, SLIT2, KIF1B, NOTCH3, RAD51D, NSUN2, ABL1, USP9X, FUS, IPMK, ANKRD11, RANBP2, ERBB3, CACNA1D, BCORL1, LZTR1, RPS6KA4, TCF7L2, PIK3R1, PLCG2, NCOA1, DICER1, CNTRL, ATIC, NCOR1, WT1, ERCC6, PRKDC, MAP3K1, CREBBP, KRAS, PTCH1, CIITA, SUFU, CLTC, PRF1, EPHB1, SSX1, RIPK1, FGFR3, MED12, MAML3, SUZ12, FGF23, CAMTA1, FGFR2, MN1, CCNE1, PAK2, BIRC3, TNFAIP3, NCOR2, EPAS1, FLT4, GRM3, GNAS, CSMD3, ARHGEF12, ATRIP, EZH2, PLCG1, TRAF5, RPS6KB2, INSR, SETBP1, DUSP22, CEBPA, TET2, FANCB
Column: pone.0356762.s005.xlsx-P22-Gene

Genes (328): SPOP, DNM2, BUB1, PAK1, TRAF5, PGR, LZTR1, ESR1, NSUN2, RFWD3, CTCF, SGK1, RECQL4, ETNK1, INSR, FGFR3, CLTC, TAF1, EGFR, CAMTA1, DIS3L2, PRKDC, HEY1, PAK2, SYK, MGA, TSC1, FLCN, PPP6C, RAD51B, IKBKE, FANCF, MBD4, IRAK1, TFE3, NF2, FANCL, DDX3X, MAML3, CD70, PAX5, RPS6KA3, SETBP1, FOXO3, FUS, BCL2L11, EPAS1, DLST, CLTCL1, BRIP1, NOTCH2, ID3, PRKN, SET, ANKRD11, AXL, KMT2A, SSX1, RUNX1, ETV6, TP53, FEV, IKZF3, KMT5A, RXRA, RRAS2, HDAC7, MYD88, CBFB, CD276, NCOR1, UBR5, APC, ATP12A, SLX4, MAP2K1, PDE4D, ERCC3, TEC, CDK12, SPTA1, FH, COL1A1, IFNGR1, REL, TRIM28, NUF2, POU6F2, MEN1, ARHGEF12, MECOM, PLCG1, AR, MCL1, NRAS, RASA1, RPS6KB2, CUX1, EZH2, UPF1, SPEN, ATP4A, RHBDF2, DCUN1D1, PMS2, EP300, DDR2, ZNF703, FLT1, CREB1, BRCA1, FANCG, PDGFRA, TCF12, IKBKB, IGF1R, SAMD9, H3C2, POT1, TP63, PTPN11, HAVCR2, TRAF7, LATS2, RIPK1, GATA3, ARID1B, DNMT3A, EPCAM, ELF4, SDHA, MAP2K4, PDGFRB, CNTRL, KMT2D, EWSR1, NOTCH1, RECQL, NTRK1, IGF2, PPM1D, VTCN1, FGFR1, POLQ, STAT6, SMARCD1, KRAS, FLT4, TCF7L2, EFL1, ZRSR2, ARID1A, SPRED1, VPS45, DICER1, RAD51, WAS, MAPKAP1, EIF4A2, COL6A3, MSR1, SHOC2, GALNT12, TRAF3, SMARCA4, MSH2, NTRK3, RNASEL, SMO, ACD, BRD4, IRF8, FLI1, RABL3, IDH1, KITLG, BCL6, PTCH2, RANBP2, TCF3, BTK, KIT, NUP93, CCND1, GRIN2A, SHQ1, PRKCI, RPS20, QKI, WWTR1, CARD11, SOX17, ERCC2, STK40, SOS2, NF1, PIK3CD, ETV1, LRP1B, BCL7A, MTAP, RINT1, STK11, CSF1R, SOS1, NCOR2, PSMB6, MED12, IRF4, HIF1A, SUFU, XIAP, FBXO11, LEF1, MET, SMARCA2, ARHGAP35, ROS1, NTRK2, SRSF2, ELL, PPARG, CIITA, NUP98, ASXL2, H3-4, SLIT2, KIF1B, FGF3, MSI2, XPO1, USP9X, HDAC4, RBM10, KDM6A, CTNNA1, SETD2, MST1, FANCI, IDH2, MSH3, GNB1, BRCA2, SESN3, NFE2L2, NCOA3, PALB2, PMS1, JARID2, GATA6, ERBB2, NT5C2, CBFA2T3, CHD4, TBL1XR1, SMYD3, NEGR1, PATZ1, PPP4R2, CASR, FAT1, ZC3H7B, HMGA1, NCSTN, ATM, SS18, RB1, SEC23B, FANCA, KMT2C, CBL, BCOR, ALOX12B, PRKCD, ARHGAP26, SAMD9L, ELP1, DUSP22, MSI1, CACNA1D, NSD3, RAD21, KDM5C, TMPRSS2, EED, GALNT14, KEAP1, FOXP1, COP1, ZFHX3, CSF3R, MLLT10, CHD2, SMC1A, CYLD, MYB, DOT1L, DNMT3B, GABRA6, BCL9, FOXA1, HNF1A, DROSHA, RPS6KA4, STAG2, ATRX, LYN, PLCG2, PREX2, CHEK2, CREB3L1, IRF2, PHF6, RAF1, BCL3, ARFRP1, FGFR4, CREB3L2, NFATC2, DKC1, PTPRT, RBM15, EPHA2, RHOA, MAP3K13, MAP2, GLI1, PIK3C2B
Column: pone.0356762.s005.xlsx-P23-Gene

Genes (323): RASAL1, ARID5B, INPPL1, RARA, NOTCH3, ZFP36L1, FUS, KMT2C, MSH2, SGK1, TP53, NTRK3, ARHGEF12, KMT2D, FOXP1, IKBKE, HDAC4, NUP93, PBRM1, CHEK2, PIK3C2B, ARID2, POLH, NCOA2, PTPRS, EZH1, HDAC1, NAB2, TRAF2, MAP3K14, KIF1B, ERBB3, LZTR1, PAX7, GATA2, ANKRD11, GNA11, MAP2K2, COL6A3, MTOR, GCM2, KMT2A, NUTM2A, NF1, MYCL, CDC42, PAK3, MET, MLLT10, DKC1, ERCC6, NOTCH2, RNF43, CBL, IFNGR1, STAT3, STAT6, ABL2, SBDS, FGFR3, ETV1, TNFRSF17, EIF1AX, ERCC5, MAGI2, NF2, CCNQ, AR, CSF1R, RB1, TAF1, RAD51B, MAP3K13, ICOSLG, MUTYH, CDK12, GALNT14, POLQ, IRF4, CTRC, IDH2, RAC1, ARHGAP35, KMT5A, ROS1, CD22, DROSHA, PPP2R1A, SAMD9, EXT2, FBXW7, INSR, SMARCA4, INPP4A, POU6F2, USP9X, IPMK, MSH3, JAK3, RUNX1, SPRED1, RECQL4, CASP8, ZC3H7B, NOTCH1, PGR, LMO1, ARAF, CLTCL1, CD79B, SLIT2, TSC1, JAK2, CTNNA1, USP8, SMAD3, BUB1B, BCL2L11, CD70, SH2D1A, MEN1, KITLG, MEF2B, CHD4, FGFR2, RINT1, TCF3, FLT4, CD44, CIITA, SRP54, DNMT1, CACNA1D, LRP1B, CREBBP, FLT1, AKT2, GALNT12, CSDE1, ATM, ZRSR2, H3C6, DICER1, GATA3, BRD4, ERBB4, TSPAN31, EGFR, RAD51, NCOR2, HSP90AA1, ELL, KAT6A, ERCC1, TERT, NPM1, KDM5A, KIT, EPHA5, CARD11, KMT2B, CDKN2C, PLCG1, AFF4, DDX3X, APC, NUP98, H1-2, PIK3CA, RAD50, PTPRD, AXL, BTG1, FLI1, PTPN2, STAG2, ATP12A, PTPN11, CAMTA1, ATR, IGF2, DNMT3A, TFE3, JUN, IRAK1, MLLT1, FANCA, FANCB, CCND1, PRF1, NCSTN, COL1A1, TOP2A, PREX2, HLA-A, BCR, GRIN2A, MAX, FAT1, AXIN1, PMS2, PDE4D, CRKL, DLST, RECQL, MALT1, VGLL2, KDM5C, ZFHX3, PATZ1, PDGFRB, KDM6A, ELP1, NUP214, EED, SRC, IGF1, IKZF1, FH, TSC2, MSI2, NTRK1, NCOA3, MECOM, RASA1, ANKRD26, PTPRT, XPC, SETDB1, DUSP22, SESN2, RHBDF2, CDC73, TP53BP1, TEK, NEGR1, STAT5B, EPHA7, FLT3, H3-3B, SMYD3, CEP57, PDK1, MDH2, COP1, ATIC, EWSR1, SSX1, PIK3C3, BCOR, TMPRSS2, PLCG2, HAVCR2, SETD2, FOXA1, FAT3, RPTOR, CUX1, QKI, PRKACA, CD74, TNFAIP3, DIS3L2, NCOR1, H3C7, FBXO11, SDHA, GNAS, WT1, SS18, EGLN2, IGF1R, WAS, TSHR, RBM10, ERCC2, CNTRL, SRP72, PHF6, ARHGAP26, TET1, MSR1, EIF4A2, ARID1B, ATRX, FLCN, SOS2, BCL9, PAX3, IRF8, NSD2, E2F3, DUX4, GNAQ, TCF12, MED12, H3C12, FRS2, MLH3, SMARCD1, UBR5, MAP2, PIK3C2G, EPAS1, SPEN, PIK3CG, BTK, MAPKAP1, SMC1A, CSF1, SMARCA2, MLLT3, RANBP2, ASPSCR1, PTCH2, TET2, JARID2, BCL11B, H3C8, PAK5, CHD2, PSMB6, TEC
Column: pone.0356762.s005.xlsx-P24-Gene

Genes (17): MSH6, PPM1D, POU6F2, RAD51D, KNSTRN, FANCA, MLLT1, FBXO11, ATM, SDHA, BRCA1, RUNX1, FANCM, SMARCA2, CTRC, ERCC2, VHL
Column: pone.0356762.s006.xlsx-P_LP_Variants_TNBC-Gene

Paper: PMC13502651 (part 3 of 3)
